Paper: PMC12721125 (part 85 of 164)
Source: Rummagene, which extracts columns of genes from supplementary tables. Genes are given as human symbols even where the study used another organism, and not in the table's order.

Column: peerj-13-20467-s006.xlsx-c5_go_v2023_2_Hs_symbols-Unnamed_256
Genes (668): SELENOK, SLC11A1, OR4S2, HCN4, DLG4, FBXL4, FAIM2, HSF1, FOXO4, HDC, HPS3, RBM23, TMEM115, CBR4, DKC1, MYOM1, FASN, GPC2, GTPBP2, MICB, MACROH2A2, NCS1, EPN3, COX7B, RAB40B, LRCH4, FKBP1C, KAT2A, CCL4, SSU72L1, WFDC3, LGI3, SMPD1, WDR62, SCGB1A1, HEY1, HSP90AA1, PRNP, PDPK1, KCNA7, NOTCH1, VPS4B, WWTR1, GBP1, DNAI2, ENG, CREB3, PRP4K, MYO5B, IGF1, NLGN1, HSD17B8, F2RL2, ZNF212, UCN, LDB1, PIPOX, NPC1, TRAK1, PLA2G6, RYR1, KNSTRN, LYN, CPS1, CCT3, GDE1, ITGB1, IRX3, SLC22A24, BTN2A1, VASP, ZNF277, LCP1, COL5A1, KANK2, CYP2D7, RPL26, PLG, TBC1D10C, SYCE2, ZNF618, PPP2CB, XYLT1, KCNMB4, JPH2, IWS1, ELP2, FANCG, TNIP3, PIGU, SEPTIN4, TWF2, SMN2, GFAP, PLA2G2F, SOX18, TRPM4, INHBA, FLVCR1, IFI27L1, LIG1, DNAJC3, SLC6A9, MOV10L1, CDH24, MYRF, NR2E1, WNT3A, DCAF13, HMGB1, TBC1D3H, CKAP5, PLOD3, CHRM2, CASP4, KCNMB3, NMNAT1, IFNA21, NKX3-1, LHX9, F7, IQGAP1, MSX2, EYA3, LONP2, CHFR, NTSR1, ROPN1B, KLRC4-KLRK1, MYBL2, ERLIN1, JPH1, KCNN4, MLH1, RIOK2, KLK3, PLRG1, STOML1, MYC, TUB, TNFRSF21, SLCO1B3, RBM3, BAG4, MCM4, POLE3, SERPINB5, RPTOR, CTF1, EID2B, IL18R1, SGK2, SH3RF1, CDK5RAP2, H2BC14, CHMP5, MOS, NPVF, PI4K2B, MLST8, KLRC3, SLC25A31, CREM, IRF8, CLEC16A, FERMT2, COL6A3, SARNP, RPS6KB1, CDC5L, GPHRA, EFEMP1, OXTR, FKBP10, RREB1, CEBPB, UCP3, CHRD, CROCC, EIF2S1, CDK14, CD63, NME4, FST, SNAP25, CHI3L1, MAP1LC3C, DEFB4A, GNAT2, DIS3L2, HOXA13, LRRTM1, SPAG1, KLF9, COLEC10, LRRK2, PACSIN1, GH1, SGCD, FRS2, PRKD1, FCGR2B, TRAF2, FOXP1, DDX60, PTPN6, CEP55, HELLS, EZH1, CEP131, PENK, MMP2, ETS1, SACK1C, PKM, CDK20, SESN3, CHRNE, ESAM, PRKCQ, EDN1, PAXIP1, SUN3, SCN10A, TAFAZZIN, FCGR1A, MMP12, ELOVL4, CTDNEP1, POP1, NPAP1, RGS17, KMO, NEK2, CTNNA2, POLR2E, MX2, GPR83, DNMT1, MRGPRX2, NR4A3, MAP4K4, PAK4, CSNK1E, KCNC4, NRBP2, MFF, ITGA2B, FGF23, TOGARAM1, F3, PRKAG1, HLA-DOB, PRRC1, MAD2L2, RXRB, TSPAN12, FGB, TGFBI, SHC1, CYSLTR1, UCN3, YWHAB, NR1H4, PLEKHH2, IL2, TOM1L2, GSK3B, MAP2K6, RNF125, FZD4, E2F1, ING2, CHMP4A, SH3BP1, GRM5, LAMTOR5, IL1A, MYO6, PKD1L1, MAGOH, GNAS, CALR, TRIM6, SHMT1, EPHA2, H6PD, LPXN, IL1B, REM1, E2F4, XRN1, CNOT6, OR4D5, TELO2, PPP3CA, DUS2, MS4A1, GAS6, OOSP2, GDF10, CD55, GLI4, CHAC1, TIMM17B, PDC, SMG1, MYOD1, PLCG2, CALHM3, TOP1MT, TSC1, SHLD3, PTN, SLC25A4, SHFL, PPRC1, HSPA14, PPIE, PLA1A, RASL11B, CYP26C1, VPS37C, STXBP4, DNAI7, CHN2, LTBR, ERBB2, ZFYVE16, HEATR5B, STAT5B, EREG, DEFB126, TENM1, CHRNA7, CSF1R, GGT7, WNT11, KIFC2, FECH, GATA4, KATNAL2, PHEX, SIGLEC16, DNAJB8, CIDEA, HEY2, CDH5, LEP, PSEN2, HSP90AB1, TET1, DIPK2A, USH1G, GALNT16, CX3CL1, DAW1, LAPTM5, FGFR3, DYNC1I2, GRSF1, FGFRL1, FABP2, EXOC5, DIRAS3, LAMB3, RNF139, NFATC4, F2RL1, HM13, CLTCL1, F8A2, HIF1AN, DAB2, TLR3, PIK3CB, TTC36, SLC26A6, GCNT4, TRAF6, RIGI, KCNK2, TULP1, HMGB2, PAFAH1B1, DNM3, PGA5, PRKACA, SLC1A5, CYP4Z1, CENPI, ELP1, SLC7A9, DNMBP, RAN, MYLK3, SNX3, SPG7, MAGOHB, CLIC4, ENPEP, NPHS1, CELA2B, PRKRA, PARP10, TRIM11, SELE, CFD, INS, SKP1, HSD11B2, HNRNPC, WDR74, MRPL23, NUP153, CHRNA9, FLNA, SMARCD1, ENO1, ITGAX, MYH14, FOXF1, MIGA2, GFER, ROR2, PRRT1, GSS, UST, PNPLA8, WNT5A, GRK3, TRIM5, PUM1, FFAR1, SLC4A2, CDKL3, DNAAF11, MISP, ERAP1, HS2ST1, SIX1, EMX2, SFN, PLAAT3, IHH, ESPNL, CTSS, TAF11L12, TBX21, TGFB1, DPP7, WLS, NECTIN2, CLIC6, GABARAP, SIRT6, KCNK15, PLN, KLHL18, MVK, CCNT1, PRPSAP2, DLG5, CDK5, CD320, CD207, TJP1, SERPINF1, SELENOF, CDKN2A, SALL4, D2HGDH, DOCK1, RNF144B, CRY1, ICMT, PRKD2, CLN3, MCL1, ITGB2, TCF7L1, SEMA6A, MAP2K1, NKAP, OPRD1, DLG3, HTR4, HSPA8, MSTN, DCUN1D3, ZFP36, TBX15, UGT1A7, SMARCA4, HLA-A, PPIF, GSK3A, FH, EZH2, EXOC1, SCFD1, SMARCB1, CHTF18, HES1, SIX4, SLC25A10, LIMK1, MADD, ORMDL2, MAP3K7, NCOA2, PPM1N, SLC35D2, ZNF140, TENM4, HERC5, WNT16, TMEM150A, LRAT, KCNJ5, HDAC6, CST7, MTMR4, RIC8A, TRMT10B, IL4I1, IFT80, PRPF18, MYO1D, SMCHD1, RAPGEF4, CCL5, CAMKK2, CHMP6, RPH3AL, CDK9, CATSPERQ, SEC16B, MEN1, FGL1, CTSH, PYCARD, NRCAM, RAP1GDS1, IL18, SPRY3, NODAL, H2AX, STIM1, NIN, SCNN1G, NR1I2, SYNDIG1, NCKAP1L, IFT122, RNF14, POU4F2, LRIT3, DVL1, RRP7A, SLAMF1, NDUFS7, RNF6, STAM, TNFRSF11B, PARK7, ENTPD8, DDX46, PDGFRA, RAB40AL, TRIP4, NGFR, LAX1, CLRN1, NPLOC4, HTRA4, NR2F6, FOSL2, LRSAM1, ZNHIT6, KDM2B, CEP78, SIAH2, FADS2, CDK4, TOP2A, MAPRE2, FES, CYP1A1, PIH1D1, SLC22A9, MSRA, FNTA, PTPRR, EGFR, MCRS1, SNAP47, SUMO1, OR2D2, OTOP1, EPN1, FBXO32, IFNL1, SOD1, ZMPSTE24, GRIN1, RO60, SETX, JAG1, NEK11, SOX4, NCOA6, GON4L, TCAF1, HCN1, IL36A, CCNG1, KPNB1, COX7A2L, RGMA, ROCK2, GAP43, DACT1, TNFSF14, ZP3, KAT2B, PITRM1, OTUD4, JAK2, KIFC3, CYB5R3, TXNRD2, DUSP10, OR4F3, MRPL57, NCKAP1, UGGT2, CYBB, RORA, CPN1, PIK3R1, TRAF3IP2, RPS15, ITPR2, TYROBP, CNTF, CCL13, EHMT2, CACNB2, EP300, GAREM1, DLL1, POMGNT1, CLU, STK11, RB1, IMMT, NET1, SOS2, S100B, RAPGEF2, PRDX3, RNASE12, ASNSD1, CRABP2, LRRC8A, SFR1, PLEKHF1

Column: peerj-13-20467-s006.xlsx-c5_go_v2023_2_Hs_symbols-Unnamed_257
Genes (661): MYD88, POMT1, HEY2, LCK, ENAM, CNGA1, NHERF1, PLPP4, EPN2, NUDT10, PTPN11, ENPP1, PROM2, FGF10, NDEL1, CNOT6L, LMOD1, PRKAG2, ORMDL3, KLK5, SNAPIN, KCNAB1, SLAMF9, KLC1, MCU, LEF1, POLR2B, CDK16, IREB2, NRK, FOXP1, PARP14, IL33, HNF1B, HDAC6, HTR5A, LONP2, PTX3, GGTA1, HEPACAM2, SRC, DDAH1, CRB1, FOXM1, PRRT2, HSPA1A, LIN7A, TULP3, PYHIN1, GPC3, PRSS56, LRRTM2, CUBN, MYH11, MAOA, DUSP15, KCNJ6, CLN3, GRN, LPGAT1, EZH2, PRMT5, CREG1, PMVK, GRINA, CX3CL1, KCND1, FZD5, HPS4, SYCE3, UMOD, WNT2, CLIC4, LARS1, YBX1, HINFP, DMC1, ZNHIT1, RPS20, CYBA, ASPA, CAMKV, CHRNB1, ITSN1, CYBC1, RAB40C, SKP2, GAB1, LAMB4, ROBO1, MARCHF1, CCNT2, NISCH, KYNU, PPP1R8, CDKN1B, PEX10, MAP3K20, HSD3B1, DOCK7, DZIP1, CEP83, PSMD10, DISP1, PLA2G10, KCNE2, CNKSR3, COMMD1, SSU72L2, CCNG2, PIM2, SELENOS, DUS3L, PDGFRB, PPP3CA, GHITM, COX8A, ROM1, MARVELD2, DOCK2, KLHL22, MYRIP, TTN, IFNA4, ESCO1, LRTM2, ITPR3, VAC14, GAS6, KMT2D, MLXIPL, TUB, RBBP4, MCOLN1, POLR2F, RTN4, ECSCR, MAP4K4, PTGIS, SLC9A5, UCN3, SLC8A1, FCER1G, SLC25A11, HSP90AA1, HOXA5, COL7A1, PON1, LIG3, DCAF13, RPS27L, CENPS, CELA3A, KDM5B, HAP1, IFT172, TRAPPC1, KCNQ1, MARK2, LTBR, TNFRSF4, SCX, PIK3CA, STAM2, HERC6, IGF2, MYOG, RIPOR2, DHH, NDFIP1, CACNB4, TNFSF18, ITGB1, MPHOSPH10, ZFYVE9, FOXA1, SPIDR, NPBWR1, DOC2A, OR2D3, OXTR, FES, CEP63, IFNG, POU4F1, SIGLEC5, DRD2, MYO5C, SIRPA, IBSP, ELANE, GUCA1ANB-GUCA1A, PAK5, MYO1E, KLRF2, SPRY4, UCP2, CCT4, L3MBTL1, MRPL24, MALSU1, NCOA7, SMARCD2, SPHK2, ERAP2, TRADD, OR4X1, RANBP1, CLRN2, SIX4, RNF14, FLNA, RIOK3, TREM2, WWTR1, NPM1, PF4, XIRP1, SELENOK, PIK3R2, SIN3A, SEPTIN5, DLL1, TXNRD3, DAZ1, DBF4, FGFR4, MYO6, CHMP6, STX7, HECTD3, GALNT17, DKK1, CDKN2AIP, SLC25A4, CFH, DLL4, PLA2G1B, PPIF, DNAJC15, P2RY12, SP1, PACSIN2, CIDEB, HSPB1, FUT1, S100A8, MYH2, NR1I3, CYP51A1, JPH2, OR4D6, WFDC5, TENM1, MRLN, PICK1, YIPF1, CLASP1, GFI1, LTK, EXOC7, HCN2, PUM2, FGGY, KCNN1, FMO1, FADD, TIMM21, TOX3, CD74, H2BC15, FBXL5, RHOA, HMGB2, SNX9, FMNL3, CHMP4B, PRPF6, SGK3, NEDD9, PLAAT4, MT3, WNT3A, CTH, RAPGEF3, TBX18, MCM5, MVB12A, GNB5, POLDIP2, NR1D1, EPOR, SLCO1C1, CHRDL1, DOCK5, GH2, SHLD1, DCDC2, CASP5, RRAGA, MIDEAS, KAT5, CROT, DAB2IP, TNFSF4, DHX15, CYP2E1, RNF26, TGFB1, HLA-B, S1PR1, PPP3CB, TF, STOM, FABP3, VIL1, PLCG2, SUN5, OTULIN, TMEM59, GHRL, CDK5R1, KLRC4, JMJD6, IGF1, H2BC21, ZNF580, IL20RB, HLA-DPA1, MGME1, IFI27L2, PBRM1, HID1, GAP43, YTHDF2, CEP290, SMNDC1, HNRNPU, DNMT3B, FBL, PIK3CB, SOX12, JAM2, SMG5, ERBB4, TJP2, FGF1, NR2F2, CHMP1A, SERPINB6, TGFBR1, IL1R1, HAAO, ESPL1, FETUB, IL1A, KNTC1, SMARCC1, CTSC, SHMT2, SEMA6B, NSMCE3, CD209, MAP2K2, SIK1, MAP3K5, PKIA, MIEF1, RBM46, MMP8, CHTF8, ZFP36L1, OR51L1, NR0B2, UGT1A8, U2AF2, TBC1D12, TCP1, SNX3, CDKL5, DVL2, UBE2L3, TRAF3, GNAT3, KIF12, GDPD1, CD59, CLTA, CWH43, RAPGEF5, GCNT7, GTF2H5, RGS18, RGS4, LRCH1, NOVA2, KIFC3, CLVS1, ORC4, CHRNG, PGC, YWHAG, CREB3L1, TSPO, MTOR, NSD2, GADD45A, EIF3E, KCNK16, GRK4, F8, MYMK, CHP1, NPIPA1, TRIM15, HOMER3, RGN, TBC1D3I, CYP7B1, MTUS1, MPL, RRH, TCF7L2, ISL1, TCAF2, MAPK1, RBM24, EPHA3, DDX5, MYLK, CDH26, RAB40B, MYH9, LIMK1, CEACAM1, RPH3A, GDF2, VEPH1, GPATCH2, BAG5, SFRP1, RBFOX1, TBC1D24, ZNF148, CDC6, PLEKHF2, SLC39A8, DNAL4, CTNS, DEFB124, EPHA2, RORA, CCN1, RPS27A, SNAP29, SLC22A25, CX3CR1, FKBP1A, GPR88, TWIST1, SUMO3, TRPC5, MAP2K7, EDN2, RNF25, MSRB1, TRMT10C, GSTA4, SETD2, LRRC14, CSF1, HECW1, CCL14, CHD5, HDLBP, F2R, GPHRB, NAP1L1, VAV3, PLA2G5, MRE11, NOX1, SPACA3, HNRNPC, FUT6, FAM3B, NKX2-2, FERMT1, DYNC1LI1, MKRN2, ITGB3, DNAH1, SLC15A4, KDR, CHRNA9, PCBD1, IL4R, RNASE13, SIRT1, INSR, TSKU, DNAJB13, MMS19, CITED2, NEK7, EXOC6, SACK1G, ZPR1, RSPH1, THBS4, LAT, KAT2A, FSHR, F9, NMNAT2, CD34, STRAP, PRKCZ, SLC26A7, ETV2, CATSPERH, PPP1CA, SEC61A1, SCRIB, RBM38, RORC, IL13, SETX, CCAR2, P2RX2, TOGARAM2, MRPL58, MAPK15, ELP2, TLR9, EMD, GUF1, TRAF6, FBXO33, LRP2, NECTIN1, SDAD1, FFAR2, WNT5A, YAP1, OAS1, IL36B, CPQ, ESPN, CDK2AP1, EPAS1, NME5, WIZ, ENG, CALHM4, LRSAM1, NEK2, PRPF19, YWHAE, TOPBP1, SMARCB1, F8A3, ELP3, SLC25A5, FANK1, FOXH1, TAF11L13, INHBB, CSF2RA, GATA6, HTR1B, CCL8, HGS, E2F6, PRDX3, SPTBN5, NR4A1, SLC39A10, TRIOBP, SEC24B, SGPP1, NOTCH2, LYST, FAM110A, PLCL2, GBA1, UXS1, WNT16, HSBP1, COL5A2, NFKB1, PALS1, PDE6D, KCNMB4, CALY, MYO7A, SLC2A2, LEPR, NOG, ZW10, CCL5, PPP1CC, SEC22B, PLN, RCSD1, GRIN2A, DLG5, SCN11A, SLC4A4, FGL2, FIGNL1, CDK5, UPRT, PIGV, DACT1, CTSK, PML, CHRM3, GSK3B, PKD1L2, SUSD2, GLIS1, LRRK2, SLC25A38, DNMT3A, RNF180, ERLIN2, MIPEP, SHOC2, SLC25A22, CSDE1, MYH3, STK11, SLC10A7, IL1B, TOP2B, PRR12, SELENOM, EVL, EFNA1, NLRC3, HASPIN, TPR, IRGM, CEBPE, PRKCE, WDR75, NF1, TGFB1I1, SOST, VPS37D, IDE, GBP2, HES2, NRG3, C1QTNF2, PTPRS, NCOA3, COLEC11, SCN2A, PLEK

Column: peerj-13-20467-s006.xlsx-c5_go_v2023_2_Hs_symbols-Unnamed_258
Genes (663): NRAP, GRK2, RGS7, RORA, NUCKS1, NR4A1, IGFBP3, CDKN2B, CCR1, CHP2, CHRM4, NLRP5, DVL3, NPBWR2, PTPRB, IL1B, SIGLEC6, HEYL, PYCARD, PLEKHJ1, CHMP7, CCL7, CPNE1, MACO1, LEFTY1, SPCS1, JAK2, GPRASP3, CALB1, SSU72L3, NSFL1C, SOX13, POMT2, SIN3A, PCID2, CCNY, SLC2A2, KCNN1, FAM107A, KLRK1, OSBP2, CLASP2, MLEC, WDR83OS, EPHA5, CYBB, TBC1D14, FGD1, CRTC2, GBA1, GNAZ, CTSS, PTPRT, KPNB1, NUDT11, NAGLU, PACSIN3, DAZ2, DLC1, LOC102724560, SLC25A40, TRIM25, PDE6G, LHX3, SHARPIN, GATA4, SLC39A6, KLC2, HPCA, P2RX7, STUB1, HORMAD1, CDK5R1, ZC3H12A, IFNA5, SLC4A5, CD226, CDH3, MEFV, FLCN, FADS3, RNF141, CRB2, PRPF8, SLC30A8, ZBTB7A, CDC7, LGR4, TGFB1I1, TESC, DNAAF1, CTHRC1, LCAT, GFY, LIG4, NR2C2, MARVELD3, SPHK1, DCDC2B, CYP7A1, COX7B, DACH1, SLC26A8, IGF2, CIB1, SSNA1, PEX12, USP13, CYGB, FGF10, POU4F2, DHX36, PSD, RGS19, DHX16, ENG, LRRC19, MSH4, PKD1L3, HLA-DPB1, ULK1, IP6K2, POFUT3, MGMT, LATS1, COPS2, RBM39, GPIHBP1, CCT5, PPIG, CDKN1A, HTR6, TRAF4, PRKAR1A, CD36, PPP1R9B, IFI6, SDC4, GGTLC1, HIF1A, JPH3, ESPNL, FUT7, SIRT4, CRPPA, MADD, EXOC6B, IL17D, NCOR1, CASP6, CRBN, NGEF, WNT8A, FLYWCH1, PAX5, TERF1, PNP, PHB1, PRDX2, FAM3D, JPH1, ERC1, CHD7, TGFBR3, SEMA6C, DNMT3B, TP53, CAPRIN1, MAP3K7, SH2D3A, KLC1, EP300, SHROOM2, KCNK17, FOXO3, ITSN2, GZMB, SIRPA, DNAJA1, FMO2, CDNF, TBX2, GARIN1A, RRAGC, EPC1, PIGW, DYNC2H1, RACK1, ASPDH, TGFBR1, MIER1, DEK, TNFSF9, WNK1, RIPK1, SCARF1, KCND2, MMP26, MYMX, SLC25A5, SLC22A3, PRKCA, PLD2, RAB40C, FAS, CYRIB, EDDM3A, TRAPPC10, CLSTN1, CALHM5, PLG, IRS1, GCKR, FABP4, SELP, EZR, STX10, CELA3B, NKX6-1, MYOM1, CIC, NEDD9, LEF1, NME6, DAG1, POLR2H, DBF4B, FIS1, EDN3, CYP2F1, RAB7A, MYH4, DPY30, TPX2, SERPINF1, TXNIP, GHR, PNLDC1, SLC25A12, ETAA1, G3BP1, CLIP1, PTK2B, OR4X2, GALNT3, LRFN5, TYK2, PAX6, TJP3, SC5D, DNTT, NME2, CLN6, SEC13, MYO6, MASTL, ITGA2, DNM3, LPIN1, GAPDH, KCNE1, FGFR2, ELP3, OR4D9, FXR1, SAA1, SKP2, ITPKB, SASH1, NPIPB3, PLB1, ESCO2, COLGALT1, PSRC1, DLL1, RPS7, WNT2, CYLD, ITGB2, CENPX, CNOT7, CHMP1B, TRAF7, PRR7, GTPBP3, XIAP, NECTIN3, LYN, PVR, HOXA7, KIAA1217, CIDEC, PRKCE, SIRPB1, ICAM1, EXT1, DNHD1, ISCU, MECP2, CEACAM20, SYCP1, GSTM1, CNOT1, KEAP1, PRKCB, TIMM22, FFAR3, CD80, VIL1, RNF185, FMR1, SFRP5, FKBP1B, CERT1, FAM89B, GPC4, SHLD2, MYD88, GPS2, ROBO2, PRDX6, TBC1D13, EPS8, FOXA2, NEK1, DOC2B, SUMO2, SEPTIN6, PPP3CA, SORT1, PAK1, CP, PHEX, CENPA, PPFIA1, RBM25, SMARCD3, OPRM1, KLK7, LFNG, PPCS, KAT2B, PGF, NHERF1, MR1, TAF11L14, SEPTIN4, RORB, FABP5, MTR, CDK3, MLH1, SMU1, MAPK14, GDF3, STX8, IL6, OR2F1, SUMO4, ELP4, GALNT18, SP100, SERPINA1, TUNAR, HBEGF, CFHR1, DLL3, SREBF1, FOXJ2, GZMA, MYO1F, CNGA2, LLGL1, RRP8, PPP1CB, LUM, RGS14, SLC18A2, SGPL1, HSPB7, JAM3, TPGS1, SURF4, CREB3L2, DOK7, NUAK1, CIMAP3, P2RY1, STOML1, FOXP3, CAMK1, CUL4A, HES5, DLAT, PARP1, GLIS2, HSPA1B, MVB12B, TOMM20, SLC15A4, RAB41, TMEM102, CSF2RB, HTR2B, MRAP2, GRM1, DNA2, PKIG, PTK2, OR51M1, HLA-DRB1, CXCL1, NCAN, NR1D1, PLIN5, MPHOSPH6, PLEK, KDR, DAPK3, WNT3A, CECR2, INS, RNASE2, MITF, HCN3, TRMT11, RANGAP1, DUS4L, RBM24, CCL15, HIP1R, XPO1, KLRC4-KLRK1, GRK5, CDK19, TNFSF13, PAPPA2, HEPH, CCNH, TYMS, RPS6KA2, OAS2, HERPUD1, H2BC26, INPP5B, CSF1, CKLF, C20orf173, RS1, CD74, CHRNA3, FGF20, KCNN2, MST1R, OR4F5, RBBP7, HIRA, MS4A1, FBXO38, MBD1, HSPA1A, FCGR2A, MARCHF2, TAF1, KIF13A, TGFB1, TBC1D3K, SH3BP4, IFT20, CTSC, EEF1A1, MCM6, SLITRK1, HPS5, NADK, PRMT7, IL23A, CSF1R, XRN1, HECW2, STRA6, SPINK1, PPY, ZHX3, HHEX, LMOD2, SLC51B, FER, RASD1, SCT, KCNAB2, CHRNB1, IHH, VCAM1, FAM161A, TMF1, CLTB, LIN7B, NUGGC, CX3CR1, SMURF2, ERMAP, LYPLA1, EPHA1, ZNF169, TRAF1, SIK2, GSK3A, LRRTM3, E2F7, TTC8, HOPX, POSTN, SECISBP2, YTHDC2, HTR3A, ENTPD4, PRPF3, TRIM6, YIPF2, SPIRE1, MTCL1, DCLK2, SLC25A6, DNAJA3, TENM4, CCDC51, ELF1, NOLC1, PABPC1, KCNJ8, MAPKAP1, SRC, EIF4A3, SOSTDC1, L3MBTL2, MCOLN1, CHRNB2, TRPV4, ZAR1, GSKIP, SLC8A2, MMRN2, HSD3B2, CCR7, MAP3K1, IL36G, KDM1A, KMT2E, RCC2, MAPK1, SKI, MAOB, H2BC17, TNFSF4, SIRT2, PRKD1, NOTCH4, LANCL2, QPRT, COL8A1, SETD2, GK, GDPD2, MIEF2, DDB1, DLX5, DENND1B, CLVS2, DOCK7, SMC5, EML1, CXCR4, ZFP36L2, UBA2, RNF6, HSPB8, SLC24A1, PLA2G12A, TMEM88, TGFBR2, SERPINB7, FABP1, BAZ1B, SMARCC2, FBLIM1, PITX3, KCNQ3, RICTOR, FBXL6, PNPLA2, PCBD2, ZWILCH, RAPGEF6, NCOA4, LAX1, FCER2, NME1, FGR, NEDD4, MYH3, WFDC9, EFNB1, CEP68, NOD2, PLCB1, DYNC1LI2, NPTN, FEZF1, EXOC8, TOP3A, TUBA1A, F7, HNRNPU, GBP5, USF1, MAD2L2, USH1C, SMG6, SIPA1, KAT7, RP1, CEP85, MYO15A, RPH3AL, SNCA, HEMK2, DNAL1, UBE3A, IL21, TRPV2, NOMO1, UCP2, MMP9, POT1, RSPH6A, PPP5C, MYH9, ERBB2, MRPL27, REM1, DLL4, ETNK1, HACD1, LTN1, NCBP1, GHSR, DSC1, LAMC1, UGT1A9, PINK1, NRP1, PTGS2, VILL, FAM20C, DPP4, WDR5, VEGFA, CHRDL2, SCN1A, ISL2, MRPL9, HMCN1

Column: peerj-13-20467-s006.xlsx-c5_go_v2023_2_Hs_symbols-Unnamed_259
Genes (664): CREB3L3, TRPV4, SEH1L, FLNA, OR51A2, NOMO3, TRMT112, SSU72L4, SCAP, FIZ1, MYO18B, KCNJ11, NME7, CRYL1, HMGA2, PRKAA1, DCANP1, CFB, SERPINB12, PSIP1, PAX6, KLRD1, GIPC1, CNGA3, MAEA, NRP1, PTK2B, FANCA, PTK2, IGFBP1, PTK6, RRAGD, GGTLC2, DGCR8, CALHM6, MCTS1, MYD88, DNAJA3, WNK1, UBB, MYL12A, CYP2J2, GZMB, CSF3R, NKX6-2, ETAA1, SLC16A2, WAS, PTPRU, DDB2, GPC5, GIP, ZC4H2, GLIS3, DNAJB6, PANX1, GIMAP1, RNF207, CDKN2D, PYCARD, OAS3, CSF1R, KCNN3, COX7B2, MRPL28, TPPP, RPTOR, DCTN1, MYH9, MIMS2, LRRC47, FGF13, SPP1, PIGY, MYO19, FCGR1A, SPARC, EDNRB, TBX20, HSP90AB1, MEIOSIN, MAGED1, DYNC2H1, THBS3, PLSCR1, DOCK2, CES1, HPS6, TH, F11R, CCL16, GBP1, PIDD1, HES6, YTHDF1, EVL, TNR, FMN2, RILP, IFNB1, WNT10B, PGK1, KHDC1, SLC25A6, SYNE1, UPF1, MAPKAPK5, SCLT1, TLE1, HSPA2, CECR2, BBS10, KCNAB3, FAM107A, XRN2, CLXN, SERPINA10, STK3, MET, SLC8A3, PLPP2, DLL4, POLR2I, CLDN1, PBK, GAREM1, MDGA1, NR4A1, IFNA6, NF1, HHEX, CITED2, NID1, TNFAIP6, PRNP, DPPA4, RD3, FRMD5, GIT1, DLD, CD28, FABP4, RDX, NCOA5, NEURL1, PIP4K2A, CORO1A, FMO4, ROM1, ECD, SIRT1, PPIH, SOX4, NCOR2, SEMA3E, CLTC, EGFL8, STK38, HORMAD1, HNRNPR, MBD2, CREB1, MYO1G, RAB5A, DQX1, MAPK1, CHRM1, SEPTIN7, GLMN, ZAR1L, PNPLA3, YIPF4, HACD2, MRPS10, MAP1B, VILL, PAFAH2, KCNMB1, CNOT2, HPS4, GABBR1, IL36RN, PPP1R13L, SETD5, CHRNB2, CNTROB, CYFIP1, SH3GLB1, EPHA10, F10, OPRK1, LSM14A, XRCC3, UCN3, RAB8A, HOXB13, OR4E1, NAT1, SOAT1, DAB1, HCK, PREB, STOML2, MAPK14, FGF23, HMGCR, CASP7, CDC73, JAML, POSTN, DBH, HCN4, GRM5, EPCAM, CHMP4C, FADS1, NUB1, FEZF2, UGT2A1, SLC26A9, YAP1, SMARCE1, TYROBP, FBLL1, PPP1CC, SCN1B, NR2E1, CCNYL1, WDTC1, SPIRE2, ECE1, SLC30A8, KXD1, CHRNA3, DHX33, ELP4, SMC6, TRAF5, PRKAR1B, FOXA3, FBLN1, FGF16, CYP7B1, SLC10A1, TIMM23, UCHL1, DNMT3L, RARS1, SRPK1, MTPN, SMAD7, PCK1, CNIH1, GK2, TLX3, GSN, SMDT1, EML2, CRY1, NECAB2, FGB, LCLAT1, SUN1, PABPN1L, KGD4, PRKCD, IL33R, PPT1, STAU1, EZR, PYGB, GALNT2, SPACA1, CUL7, KERA, RXFP2, GDPD3, UPP1, PACRG, CAMK1D, GAB1, IL23A, TUBA1A, LGR5, IL7R, PPP1CA, HLA-E, GNB1, GSTM2, GRK6, EEF1A2, CR1, INSL3, MYH4, ESYT1, CCDC70, IFT52, TBC1D25, PTPRZ1, GBA1, SDE2, HSPA1L, TCIRG1, H2BC21, FOXN1, IFT80, SNIP1, NCMAP, CALB2, CEP85L, EPGN, CDKN1B, DNAH10, PSD3, SERPINF2, H2BC3, FGD2, MMP3, ERO1B, USH1G, TAF11L2, VLDLR, IL17RD, IL34, TNF, GCC2, OGG1, CDK2, POLR2M, FBXO4, NUDT3, SMAD2, CLIP3, CRACR2A, CXCL10, MYH6, CCT6A, LMO1, DPP4, CHRNB3, RUVBL2, TRIP13, KCNK2, LPIN2, DIAPH2, TLR9, TRAIP, DRD2, COPS3, MRM1, LMO4, KCNK18, ZDHHC21, CKS1B, CEP131, CDC42, RPE65, FATE1, JAG1, ITGB3, PRPF18, ICAM2, HIF1A, MNAT1, MMP12, CCR2, TGFB1, ASPG, SKP2, CDK4, MBLAC1, CHMP2A, LAMA5, PRRT1, USP14, TAF10, GH1, FGL2, SLITRK3, SEC24B, GRIA1, ISL1, SHLD3, YTHDF2, P2RX1, MIS12, SPG21, UBIAD1, RBPJ, MYO7A, CHRNA7, SNF8, FBXL7, PLAGL2, MAP3K10, NUAK2, CHL1, DAG1, KLC2, RGS2, MLXIPL, SMG7, CRMP1, ELF2, DBF4, GAS2L1, CLASP2, RXRA, ZNF175, NME8, SLC24A2, NOM1, MSH2, SUDS3, CEBPB, RNF19A, ZNF675, SRC, CUL4A, RORC, NCOA1, DLL3, TRIM3, DRD1, GTF2B, CORO1B, DNAL4, RRP9, SMARCD1, SERPINB8, EPDR1, EGLN1, TERF2, DGKZ, MMP9, ISLR2, TRAPPC11, CDNF, NME2, SLC22A4, CYB561A3, RAB42, CD81, TP63, NF2, PHB2, ERAP1, SEMA6D, JPH2, USO1, LATS1, HABP4, FASLG, HTR7, SIGLEC7, KCNJ9, KCNN4, FITM2, CD244, RBM4, RAD23A, WNT4, ITGAX, CIDEA, EPHB2, LAMC2, IMMP1L, KCTD12, DOCK11, RBM3, HERC5, CDKN1A, UQCC2, ROBO3, SELENOT, SCARB1, OR2F2, NPEPPS, PIK3C2A, MARCHF8, MNDA, HYAL1, FBLN5, NETO1, TBC1D3L, PPARD, CTNNB1, GTPBP4, PML, HRG, SUMO3, LMOD3, NEDD4L, LIN7C, FXR1, HIVEP3, PLEKHA1, TRAF2, IGFBP2, KLC3, PLA2G12B, KNL1, SFN, SH2D3C, PRKAR1A, PKD2, FAM184A, TBC1D14, OR4F6, CLSTN2, KLRC1, DMD, TULP1, ZNF385A, SH2B3, C3, CCL8, HNRNPU, LGALS1, PDE6H, CUX2, PDK4, SLC35D3, RASD2, SULF1, MYCBP2, CHRM5, HTR3B, PPP2CA, SYCP2, SPOP, HTR2A, NPRL2, NLE1, RPS19, GPR158, IRS1, MTUS1, OR51Q1, POLB, GDF5, CYP1A1, NOX4, CFHR2, KIF13B, LRRC14, SLC25A13, FRS2, LEFTY2, PRPF31, TNFSF13B, NCBP3, JPH4, PLBD1, TRIM75, KCNQ5, P2RY4, HLA-DQA1, CARNS1, RAPGEFL1, TTBK1, DSG1, ETNK2, FKBP1C, EPAS1, FXN, CD38, EYA1, PLEKHG2, EIF4E, SOX10, MAPK3, FNBP1L, MAPKAPK2, ELP5, SERINC3, CCNI, DAB2, SLC4A7, IGFBP4, FADS6, NR1H4, PRKCH, EXOC7, PLPP1, HES1, PRKG1, RNF144A, LEP, TPGS1, PPP3CA, NRP2, TGFB2, STX11, LCK, MYLK, VSIG4, IL23R, L3MBTL3, LXN, IAPP, RNASE3, PTDSS1, DPEP1, FFAR4, DLL1, MSH5, FHIT, SHH, LRTM2, PAK2, KCND3, SIRPG, DAZ3, CEP72, JAK1, NPM1, WNT5A, DCDC2C, CSF2, SLC7A5, SNCG, FCGR2B, CDH4, DLG3, SLC8A1, CLCA1, IL6ST, MPL, GAL3ST1, USP16, HTR1A, GSK3B, HINFP, LOC102724560, KDM6B, TRAF6, NPC1, KPNA6, FAT1, CENPB, SIPA1L1, CYP27B1, EZH2, PEX13, SLC25A5, PAK3, WT1, GARIN1B, MYOM2, ZWINT, PPM1E, MAP2K1, HP1BP3, KHDC4, ERC2, PARP2, MCM7, DPYSL2, CELSR1, PRKD2, DYNLL1, EDN1, SLC12A3

Column: peerj-13-20467-s006.xlsx-c5_go_v2023_2_Hs_symbols-Unnamed_260
Genes (666): SHB, RGS20, IST1, NRG1, SLC22A6, RPS3, ZNF177, CX3CR1, SERPINC1, OR51S1, MCRS1, MPIG6B, SNRNP200, HTR2C, FBXO43, DHX15, DSN1, FADS2, CLDN14, OASL, SIPA1L2, RRS1, SSU72L5, CIRBP, DLX1, SLC27A4, MYOCD, NPHP3, PPM1F, PLBD2, GALNT3, MBTPS1, MAPK8, SLC35F6, TBC1D4, H2BC3, PLEKHH2, CENATAC, CHRNB4, PYGL, PPFIA1, CEBPE, KNTC1, ZP3, SLC8B1, CEP76, SOAT1, TNFSF10, PDCD4, ILK, SIRT2, RFK, HTRA2, FXR2, HINT1, CDH1, UGT2A2, ID2, UBE2B, CRY2, SEMA7A, HFE, NEFL, MISP, PTEN, FOXB1, CDK5, LMX1A, RPL26, MYO1G, SLC9A1, YIPF5, PTN, SH3GLB1, EIF4E2, SP3, NR4A1, GIPC1, EXD2, ECT2, UCP2, MR1, TF, TLE2, RTKN, DLL4, MYORG, EGF, SLC4A8, HPF1, OBSCN, RBM41, VIM, DOCK8, NOTCH1, LPAR1, CREB3L4, ITGA2, CNIH2, SIGLEC8, MMP8, IQCF1, FBXO7, HTT, STK4, SYCP2L, PPP1R1A, MRM2, PRPF4, HOMER1, SIRT1, TM2D3, PARP3, ZMPSTE24, IRS2, NUMB, LDHC, EPO, MMS19, FXYD1, NKD1, CCZ1, FANCE, SETD2, L3MBTL4, MAPKAPK5, TBX2, PPP1CB, LZTS1, RAB8B, ELP6, GSTM3, SAE1, SOX13, EXOC8, F2, GSTO1, CD80, GNPAT, SLIT2, SLC10A2, COX7C, PLAUR, PSEN1, IL18, SUN2, NHERF1, NUDT15, XIRP2, KCNE1, IFNG, SLC51B, ERBB2, CDH5, CACNA1H, PRF1, CDKN1B, TBC1D5, EPG5, PHB1, YIF1B, OTUD5, GABRA1, CCNI2, CHRNA7, PKD2L1, SAG, HDAC6, RIN3, EGFR, PIGZ, CNOT7, RHOA, PIN1, SMAD3, PRKAR2A, MAS1, GJB2, TRAF6, MYF6, PYDC1, HNRNPU, PTDSS2, NR2E3, FKBP4, SDR16C5, RBX1, TGFB3, WNT4, TYK2, CER1, IFT54, RB1, MT3, PPT2, MYH7, FBXL20, EP300, GCKR, CLCA2, STAP1, TBX3, SEPTIN8, PPIA, ZFPM1, DKKL1, KCNB1, CRYM, USP21, CDCA2, RNF144B, COPS4, DNAJC19, DNAJB9, SLFN11, TRPM4, RNASE4, FGF2, DHPS, GGTLC3, GBP5, CYP8B1, KCNJ8, PIP4K2B, EPHX2, TMSB4X, MMP13, EFNB2, CHRM2, GPER1, GNB2, ROBO4, CRACR2B, VPS13B, RCAN1, MYBL2, CYP2R1, NDRG4, ITPR1, TRIP13, ELF3, CLN3, FBP1, GMEB1, LTF, FAR1, MYO1H, CLTCL1, MAP3K11, PLPP4, SCARB1, MOGS, GABRB1, MYO1A, KCNK2, MYL9, SPG7, LIMA1, SAA1, NCOA6, FAM220A, GRK7, HTR1B, LGALS1, CORO1C, OR2G2, NEDD9, PRKCD, FANCD2, GSX2, LAMP1, TUBB2A, CRK, JCHAIN, TTK, PPP1R3B, DCP2, TRAF7, DHX36, TOB2, KDM1A, ZBED3, CYP1A2, FBXO5, GRID1, SNPH, GAS1, FCGR2B, DVL1, SYNE2, IL37, LEF1, RAB5B, NRP2, FOSL2, EPHA2, MSH6, NETO2, TREX1, SYCP2, IL9, LATS2, SPOPL, CDKN2A, SCN2A, DNALI1, DNM2, CDK2AP1, NRM, SNTA1, SERPINB9, F3, SCARB2, CSGALNACT1, MIMS2, MAPK1, TTC17, FABP3, FRS2, MAPRE2, HOXB5, PEBP1, MLH1, H2BC4, PRRT2, PCDH9, TIMM23B, MYO1B, NME9, PCK1, CCL17, FBXL22, RYR2, PLA2G15, SLAMF1, CD3E, CYBA, GDPD4, NLRP2B, SMC1A, CAMK2A, JAM2, MAPK14, F2RL1, PEX14, FLCN, HTR3C, FICD, DAB2IP, FAT2, SMPD1, DSC1, LGALS3, STX12, FCGR2C, STAU2, LRRC17, PRPF19, SMAD7, PARK7, PARD3, SREBF1, RBPMS2, DDHD2, KCTD16, SPO11, USF1, TYW2, CARS1, DPF2, KIT, HUS1, LHX1, CKS2, OPN1LW, NLRP3, FOXJ1, NALCN, HSF1, CKAP5, FOXO1, MSH2, MAL, GAS7, IKBKB, PTK7, SPACA3, NUFIP1, HRAS, F8A1, RRAGB, NEK6, PRKN, MBL2, SMG8, FGD3, MRPS11, GPC6, DRD1, FAM107A, SEMA4D, TERF2IP, PAK3, FBN1, YTHDF2, DAPK2, DNAH11, KCNQ1, CRABP2, CCT7, POU4F2, SBF1, DCTN2, MYD88, GDF6, IL4, MAPK3, SFN, TRIM10, DLG4, KCNN4, CX3CL1, CHMP2B, NAT2, CORO1B, HLA-F, SLC1A3, DBF4B, PITPNM1, XYLB, DAZ4, EDNRA, CALM1, KCNK10, USP19, LARGE1, HLF, EXT1, ITGB6, JCAD, GTF2H2, MYOT, PIK3CB, TSHZ3, CLSTN3, IFNA1, NETO1, TRAPPC12, P2RY6, SLC3A2, EPHA8, GIT1, TRIM31, SEMA4A, OR51A4, HES7, VAX2, PRAP1, PNPLA2, YBEY, CD86, PRKAA2, UBASH3B, SERPINE2, MAGEL2, CASP8, SIRT6, PRDM5, NPRL3, SNAP23, HLA-DQA2, KLC3, EGLN2, E2F1, CD28, SRI, RNF19B, CHRNB3, FGF23, MAP2K2, SLC27A1, DAB2, CNGA4, PMPCA, OR4K1, CXCL11, SLC39A3, MRPL3, CMKLR1, CHUK, VAMP2, SGK1, POLR2J, WNT5A, TGFBR2, ROCK1, LMO2, RGCC, HAVCR2, ESYT2, NR2F1, PPIL1, ICAM3, SRPK2, VSIR, PPARA, ESAM, CSF2RA, DROSHA, FGF10, MECP2, SHOC1, CCDC90B, SUMO4, TPPP2, P2RX2, RNASEL, SRD5A3, GJA1, TRAF3, CELSR2, LACC1, PIGK, ASRGL1, MYO7B, THBS1, HGF, PECR, CHRNA1, TGM2, SPRED1, ETF1, OR4E2, CHMP6, HLTF, HSPA2, NRXN2, SETMAR, INPP5K, SMARCD2, IL34, FKBP1A, SYAP1, ELP5, KHDC1L, MELTF, JAK2, HACE1, GRN, MBD3, ZBTB16, MFN2, LAMC3, SLC25A14, FGF7, CSF2, GBP1, KDR, PRR5L, TNFRSF1A, FLOT1, CCN1, MAP1S, IL36R, CFHR3, GHR, RDX, DSCC1, PAIP1, GAS2L2, NUDT4, MET, SEMA3E, MAP4K4, PTBP1, ERCC1, MTSS1, VGF, NOD2, DPYSL3, CHN1, CHCHD10, CUX1, DCHS1, CORO1A, CEP89, MARCHF9, THRA, HORMAD1, WASF1, LFNG, KHDRBS1, IFNA7, KLRC2, MAPKAPK2, HIF1AN, IL6ST, DLST, KLC4, RBM39, SIM1, PAEP, FBXL8, CENPF, IMMP2L, POLG2, HOOK1, PRKD3, SERP1, RAD21, FGF17, TAF11L3, PDCD1LG2, NCK1, HIC2, HAGH, EML3, IFT57, HMGCS1, DCLRE1B, PMEPA1, JSRP1, IL23R, PTPRZ1, RAB43, KIF14, DYNC2LI1, CEP57, DRD2, BBS12, TBC1D15, FMR1, GSK3A, STOML3, RASA2, JPH3, KLRK1, PRDM1, CFD, CYLC1, PTK2B, UCN, SULF1, CSPG4, SLC22A12, FRZB, LPIN3, TNFRSF14, MYH6, CALCA, RSAD2, PRKCI, NUMA1, SLC24A3, SESN1, IHH, CEBPA, GPRC5A, ULBP1, HOXA1, TNFSF4, FGF8, KCTD7, CTNNBIP1, VTN, NFAM1

Column: peerj-13-20467-s006.xlsx-c5_go_v2023_2_Hs_symbols-Unnamed_261
Genes (669): USH1C, SLC4A9, EGLN1, JUP, SMG1, YIPF6, DSC2, STX12, NCOA7, TRIM5, GATA3, SIRT2, NAGK, MSN, YTHDF2, FGF13, MAPK15, LRP5, TREM2, KCTD8, INPP5K, IL3RA, CLVS1, LEP, MMP14, CSF3, NEUROD1, PIK3C2A, WNT8A, GAS2L3, MFF, CDK5R1, MLH3, NKD2, NMNAT1, HIF1A, HSPA2, VEGFA, PLA2G1B, GABRA2, SLC12A6, DRD2, TUBB2B, FRMD7, DHX16, EXT1, HLA-G, HR, PKHD1, NOTCH1, NME6, PPP1R2, LHCGR, SAMHD1, CHRM3, P4HB, TAB1, COX8A, NRP1, IFNA8, EPHA2, KCNQ1, OR4K13, DAPK3, MNAT1, DAB2IP, CSAD, CUX2, DNM3, PPP1CC, CISD1, FST, USP25, SLC25A12, KDR, ELF4, RAB6A, DPP4, SHH, SDCBP, VAV1, MYH7, MYPN, ZNF593, CFC1, SIGLEC9, FCHO1, LECT2, NHERF1, FGF4, GAL, MRPS12, GOLPH3, GALNT4, CHRNA10, MATR3, HRAS, IDE, PSEN2, STXBP1, CMTM1, CSF2RB, F3, KCNK12, SLC24A4, MYOD1, DCTN3, KLHL21, CYP2S1, ST3GAL1, CIB1, OPN1MW, DAXX, SLC39A10, THBS1, WASF2, TTN, SPACA6, HDAC4, SYNE3, HDAC6, GTF2H2C, PAFAH1B1, HUS1B, CRB2, H4C1, EIF4EBP1, PLCB1, GLRA1, FNIP2, PDE4D, CEP95, TRAPPC13, MYOZ1, TIMM29, SEMA4C, DND1, PDE4DIP, FLOT2, VIP, PCM1, CEBPB, SFN, CARS2, MBD5, MCF2, FLNA, NDUFAF4, FXYD2, GRIK2, CDH6, TCIM, NHS, SUPT7L, ELP6, DRD4, PAIP2, SACK1D, LAMTOR1, JAK2, DAD1, NSG1, LGALS9, DCTN1, MAPK3, FASLG, RAB44, KHDRBS2, KIF15, LY96, POLR2J2, EGLN3, RNF217, TGFBR1, PTPRO, TICAM2, MYL2, CCN2, CSPG5, HLX, DNASE1, MYD88, CSGALNACT2, SPHK2, CLCF1, SEMG1, GSK3A, ZP4, NR0B1, TNFSF18, PRKAR2B, HSPA4, PHACTR1, HTT, KCNQ2, PAXIP1, UBE2C, SLC10A3, TRPV4, EDNRB, SMPD3, LPAR3, VPS36, GSTP1, MPL, CYRIB, JMJD7, USF2, OR2G3, SLFN13, IGF1, NEURL1, HLA-DQB1, PTEN, EDN1, VGF, SWI5, SEMA5A, SLIT2, MALT1, CAMK2B, CPLANE1, MFSD8, KLC4, TSGA10, LBH, SEPTIN9, PARP1, GLCE, STAU1, RABEP1, CHMP3, RRM1, GAS6, CAPN2, CHODL, SYCP3, LHX2, ISL1, CLCA4, SLIT3, GBP7, MEAF6, DCDC1, SCN2B, HHATL, SAG, MYOC, MYH9, TRMT13, PPFIA1, RGMA, UNC13B, YTHDF3, ULBP2, PIK3CD, SYT11, PRPF40A, HIF3A, RBM42, CDK2AP2, LZTS3, DMD, INHBA, SORCS2, EPO, SLC22A7, KCNK2, SLFN11, SMAD4, CORO1C, NUP153, MAS1L, RELA, CDC42, IL1A, OR51A7, SF3B3, TNFRSF18, IL9R, SERPIND1, INPP5F, SCN1B, PREX1, RTN4, DRC9, MYLK, PDPK1, PARD3B, HARS1, CHTF18, PTK2B, EXOSC2, PML, FKBP1B, RGS21, IGFBP5, TP63, TP53, KCNK3, CNOT9, WNT5A, FGF20, LEFTY2, RRAGC, GDAP1, RNF113A, RHNO1, CNIH3, P2RX7, CCZ1B, PIK3IP1, DLX2, ESYT3, KISS1R, FASN, HSP90AA1, IL6, RNASE6, GDPD5, GIT1, OXSR1, FBXO32, HEPACAM, RCHY1, SIX1, SSTR4, EIF2AK2, CHRND, RASA3, NISCH, SLC25A15, NUSAP1, IL27, FETUB, SESN2, SLC2A10, HOXB4, MYH8, MBTPS1, IZUMO1R, ICAM4, TAF11L4, EGFR, PRKACA, PEX2, GNAQ, IKZF3, TSPYL2, RBM4, CDH15, MKI67, MZT1, NPFFR1, HPSE, KLF4, CALM2, MPDU1, RBPJ, TNIK, PALS1, ITPR2, LPAR2, ITCH, LRRC32, FABP5, MAP2K4, NALF1, HMG20A, LHX1, DYNC1H1, SFRP1, HSPA1A, IFT122, PTN, TRAP1, PRMT3, PTPN1, GCG, CD300A, FCGR3A, CLDN7, EVA1A, MAP2K3, UGT2A3, NOTCH2, CETN2, GDF7, LIMK1, ITGA1, DVL2, NSDHL, KLRC3, DNHD1, RRH, STX16, USP22, GJB6, SNX4, HOMER1, HGS, DCN, PPARA, NBL1, FLI1, HMGCS2, H2AB1, CRKL, NDST1, CCNJ, IFNA10, CENPS, SEBOX, EME1, SREBF2, FBN2, IL4, KRT1, ERMN, MMP9, CLASP1, PLEKHF1, PER2, SCN2A, KCNA1, SRF, FOXO4, OR4F15, FGG, NUS1, NODAL, HESX1, MBD4, HTR1D, MAPT, TBX20, TLE3, PRMT5, MTRR, EZR, KHK, MFN2, ERBB2, SOX17, SIRT6, RHOA, PRKCQ, LGALS3, F8A2, CSMD1, ECRG4, HOOK2, SLC26A6, CPAP, MRPL30, MCOLN1, SIPA1L3, YAP1, CDKN2D, P2RX3, SNRNP25, DCT, DRG1, TRIM54, SMG9, NRCAM, CEBPG, SNW1, CASP8AP2, TRIM11, LACTB2, S100P, RTRAF, NR3C1, POU5F1, PPP3CA, GSTM2, RNF207, CLU, NUPR1, TBX6, CD84, KCNE2, CPB2, GPLD1, EML4, TIMP1, PRKN, HMGCR, MAP3K12, PLD4, FKRP, PKLR, CCT8, TTK, RSL1D1, PRPF3, SLC27A2, L3MBTL1, ZMPSTE24, IL2, FAM107A, PPP1R3C, GMEB2, RNF146, PCK2, TUBA1A, SPI1, MBTPS2, SNX19, CYP1B1, PRDX2, COPS5, PUM1, DNAH12, CDCA3, DAPK1, SERP1, RPL14, ASS1, TRAF3IP2, FRS3, OR51T1, LMO3, SH3TC2, MLST8, PLSCR1, MT-ATP6, MRM3, TBC1D5, DOCK10, LRP1, STON1, GIP, CD4, FLOT1, MYO3A, NINJ1, FKBP5, DPPA3, HTR3D, TNIP2, DDIT4, CXCL13, DTNBP1, CALCB, SLC7A5, BCKDK, VTCN1, RND2, TFPT, TAF4, WFS1, DHX33, UCN2, FCMR, NAPEPLD, TRDN, GNB3, H2BC5, ZDHHC1, CFHR4, MEF2C, EYA2, FOXA3, SPSB1, NCEH1, CRHR1, CHRNB4, GPRC5B, SETD1A, H2BC4, SMARCD3, EPHA3, HOXA11, SFPQ, DHX58, PRKDC, FAR2, FBF1, KDM1A, PPARG, CYTIP, SSU72L6, THBS2, PI16, CHMP7, PSD, MSH2, PIP4K2C, GSK3B, WASF1, DSP, FOXB2, PPIL2, SHANK1, DLX3, DAZL, PMPCB, KDM4D, SLC40A1, RCAN2, PRDX4, MARF1, SLC9A1, NFKBIA, HUWE1, KCNB2, NRXN1, CLTC, DYNLL1, DLD, CXCL12, SLC25A33, GALNTL5, SOAT2, CCM2, PRICKLE1, FBXO11, FBXO10, CREB5, NTF3, GPNMB, ZBTB7A, LPL, IL7, FAT3, LAMTOR5, SCARF1, FBXO45, STUB1, JARID2, NUDT4B, CNGB1, PPFIA2, SUCLG1, MTSS2, CFH, ZNF180, TSPOAP1, TBK1, PKD2L2, CCL18, CTSH, FYN, EXO1, FGF18, FGD4, TBC1D16, FAP, MARVELD2, ERCC6, SMC2, PPARD, CEP85, JPH4, PYDC2, CHCHD4, NF2, ZEB2, CENPA, PXYLP1, GSTM4, EPRS1, MAPK14, MYO1B, PTBP2, QPCT, SMAD3
